Paper: PMC6426992
Source: Rummagene, which extracts columns of genes from supplementary tables. Genes are given as human symbols even where the study used another organism, and not in the table's order.

Column: 41419_2019_1498_MOESM1_ESM.docx-0-Gene
Caption: based on the experimental approach by Zhao et al.14 labeled TEX (Supporting Information Fig. **S1**)  Supplemental Material
Genes (9): GUSB TBP RUNX2 IDO1 FABP4 GBP4 HPRT1 COL11A1 CXCL11
